Paper: PMC7530681
Source: Rummagene, which extracts columns of genes from supplementary tables. Genes are given as human symbols even where the study used another organism, and not in the table's order.

Column: 41467_2020_18723_MOESM9_ESM.xlsx-Supplementary_Data_7-Gene
Caption: Dataset 7
Genes (127): ADAP1, ADNP, AGO3, AHDC1, AHNAK, ANK2, ARID2, ASH1L, ASXL3, BRAF, BRPF1, CACNA2D3, CASZ1, CDK13, CHAMP1, CHD2, CHD8, CLTC, CNKSR2, CSNK2A1, CTCF, CTNNB1, CUL3, DDX23, DDX3X, DLG4, DLX3, DNM1, DSCAM, DYRK1A, EEF1A2, EIF3B, ENO3, EPHB2, FOXP2, GABRB3, GABRG2, GATAD2B, GIGYF2, GRIN2B, H1-4, H2AC6, HNRNPF, HNRNPK, HNRNPR, HNRNPU, HNRNPUL1, ILF2, KANSL1, KAT6A, KAT6B, KATNAL2, KCNQ2, KCNQ3, KIF5C, KMT2A, KMT2E, KMT5B, LEO1, MAPK3, MEF2C, MEF2D, MEIS2, MSL3, MYH9, MYT1L, NAA15, NCKAP1, NCOR1, NEXMIF, NFIA, NR2E3, NRXN1, NSD2, PACS2, PASK, PAX5, PAXX, PHF12, PHF7, PHIP, POGZ, PPP2R5D, QRICH1, RANBP2, RELN, SATB2, SCN2A, SCN8A, SETBP1, SETD2, SETD5, SF3B1, SHANK2, SIN3A, SLC6A1, SMARCC2, SMARCD1, SPEN, STXBP1, TAB2, TAF1, TBL1XR1, TBR1, TCF12, TCF7L2, TNPO2, TNRC6B, TRAF7, TRIO, TRIP12, U2AF2, UBTF, UIMC1, UPF3B, USP9X, VEZF1, WAC, WDR26, WNT7B, WNT9A, YTHDF3, ZBTB18, ZC3H4, ZMYM2, ZMYND11, ZNF292

Column: 41467_2020_18723_MOESM8_ESM.xlsx-Supplementary_Data_6-Gene; 41467_2020_18723_MOESM12_ESM.xlsx-Supplementary_Data_10-Gene; 41467_2020_18723_MOESM7_ESM.xlsx-Supplementary_Data_5-Gene
Caption: Dataset 6
Genes (125): ADAP1, ADNP, AGO3, AHDC1, AHNAK, ANK2, ARID2, ASH1L, ASXL3, BRAF, BRPF1, CACNA2D3, CASZ1, CDK13, CHAMP1, CHD2, CHD8, CLTC, CNKSR2, CSNK2A1, CTCF, CTNNB1, CUL3, DDX23, DDX3X, DLG4, DLX3, DNM1, DSCAM, DYRK1A, EEF1A2, EIF3B, ENO3, EPHB2, FOXP2, GABRB3, GABRG2, GATAD2B, GIGYF2, GRIN2B, H1-4, H2AC6, HNRNPF, HNRNPK, HNRNPR, HNRNPU, HNRNPUL1, ILF2, KANSL1, KAT6A, KAT6B, KATNAL2, KCNQ3, KIF5C, KMT2A, KMT2E, KMT5B, LEO1, MAPK3, MEF2C, MEF2D, MEIS2, MSL3, MYH9, MYT1L, NAA15, NCKAP1, NCOR1, NEXMIF, NFIA, NR2E3, NRXN1, NSD2, PACS2, PASK, PAX5, PHF12, PHF7, PHIP, POGZ, PPP2R5D, QRICH1, RANBP2, RELN, SATB2, SCN2A, SCN8A, SETBP1, SETD2, SETD5, SF3B1, SHANK2, SIN3A, SLC6A1, SMARCC2, SMARCD1, SPEN, STXBP1, TAB2, TAF1, TBL1XR1, TBR1, TCF12, TCF7L2, TNPO2, TNRC6B, TRAF7, TRIO, TRIP12, U2AF2, UBTF, UIMC1, UPF3B, USP9X, VEZF1, WAC, WDR26, WNT7B, WNT9A, YTHDF3, ZBTB18, ZC3H4, ZMYM2, ZMYND11, ZNF292

Column: 41467_2020_Article_18723.nxml--Gene
Caption: increased since the original selection of candidate genes, we also reassessed each of the 1**2**  Genes reaching new de novo enrichment significancednLGDNew FDR significanceUIMC1SMARCC2NRXN1HNRNPKGABRG2New FWER significanceANK2TBR1PHF12TCF7L2SETD2CASZ1NSD2
Genes (12): ANK2, CASZ1, GABRG2, HNRNPK, NRXN1, NSD2, PHF12, SETD2, SMARCC2, TBR1, TCF7L2, UIMC1

Column: 41467_2020_18723_MOESM13_ESM.xlsx-Supplementary_Data_11-Gene
Caption: Dataset 11
Genes (7): CTCF, HNRNPU, KCNQ3, LEO1, SPEN, TCF12, ZBTB18

Column: 41467_2020_18723_MOESM12_ESM.xlsx-Supplementary_Data_10-Previous_symbol_used_in_de_novo_enrichment_analysis
Caption: Dataset 10
Genes (5): H1-4, H2AC6, KMT5B, NEXMIF, NSD2

Column: 41467_2020_18723_MOESM4_ESM.xlsx-Supplementary_Data_2-Gene; 41467_2020_18723_MOESM3_ESM.xlsx-Supplementary_Table_1-NDD1_65_genes_HGNC_Approved_symbol; 41467_2020_18723_MOESM3_ESM.xlsx-Supplementary_Table_1-HGNC_ID
Caption: Dataset 2
Genes (65): ADAP1, AGO3, AHDC1, ARID2, BRAF, BRPF1, CASZ1, CDK13, CHAMP1, CLTC, CNKSR2, CSNK2A1, CTCF, DDX23, DLX3, DNM1, EEF1A2, EIF3B, ENO3, FOXP2, GABRG2, GATAD2B, H1-4, H2AC6, HNRNPF, HNRNPK, HNRNPR, HNRNPU, HNRNPUL1, KANSL1, KAT6A, KAT6B, KCNQ2, KCNQ3, KIF5C, LEO1, MAPK3, MEF2C, MEF2D, MEIS2, MSL3, NEXMIF, PACS2, PAXX, PHF12, QRICH1, RANBP2, SATB2, SCN8A, SF3B1, SMARCD1, SPEN, TAB2, TAF1, TCF12, TNPO2, TRAF7, U2AF2, UBTF, UPF3B, USP9X, VEZF1, WDR26, YTHDF3, ZBTB18

Column: 41467_2020_18723_MOESM6_ESM.xlsx-Supplementary_Data_4-Gene; 41467_2020_18723_MOESM3_ESM.xlsx-Supplementary_Table_1-hcNDD_62_genes_HGNC_Approved_symbol; 41467_2020_18723_MOESM3_ESM.xlsx-Supplementary_Table_1-HGNC_ID_1
Caption: Dataset 4
Genes (62): ADNP, AHNAK, ANK2, ASH1L, ASXL3, CACNA2D3, CHD2, CHD8, CTNNB1, CUL3, DDX3X, DLG4, DSCAM, DYRK1A, EPHB2, GABRB3, GIGYF2, GRIN2B, ILF2, KATNAL2, KMT2A, KMT2E, KMT5B, MYH9, MYT1L, NAA15, NCKAP1, NCOR1, NFIA, NR2E3, NRXN1, NSD2, PASK, PAX5, PHF7, PHIP, POGZ, PPP2R5D, RELN, SCN2A, SETBP1, SETD2, SETD5, SHANK2, SIN3A, SLC6A1, SMARCC2, STXBP1, TBL1XR1, TBR1, TCF7L2, TNRC6B, TRIO, TRIP12, UIMC1, WAC, WNT7B, WNT9A, ZC3H4, ZMYM2, ZMYND11, ZNF292

Column: 41467_2020_18723_MOESM10_ESM.xlsx-Supplementary_Data_8-Gene
Caption: Dataset 8
Genes (122): ADAP1, ADNP, AGO3, AHDC1, AHNAK, ANK2, ARID2, ASH1L, ASXL3, BRAF, BRPF1, CACNA2D3, CASZ1, CDK13, CHAMP1, CHD2, CHD8, CLTC, CNKSR2, CSNK2A1, CTCF, CTNNB1, CUL3, DDX23, DDX3X, DLG4, DLX3, DNM1, DSCAM, DYRK1A, EEF1A2, EIF3B, ENO3, EPHB2, FOXP2, GABRB3, GABRG2, GATAD2B, GIGYF2, GRIN2B, H1-4, H2AC6, HNRNPF, HNRNPK, HNRNPR, HNRNPU, HNRNPUL1, ILF2, KANSL1, KAT6A, KAT6B, KATNAL2, KCNQ3, KIF5C, KMT2A, KMT2E, KMT5B, LEO1, MAPK3, MEF2C, MEF2D, MEIS2, MSL3, MYH9, MYT1L, NAA15, NCKAP1, NCOR1, NEXMIF, NFIA, NRXN1, NSD2, PACS2, PAX5, PHF12, PHF7, PHIP, POGZ, PPP2R5D, QRICH1, RANBP2, RELN, SATB2, SCN2A, SCN8A, SETBP1, SETD2, SETD5, SF3B1, SHANK2, SIN3A, SLC6A1, SMARCC2, SMARCD1, SPEN, STXBP1, TAB2, TAF1, TBL1XR1, TBR1, TCF12, TCF7L2, TNPO2, TNRC6B, TRAF7, TRIO, TRIP12, U2AF2, UBTF, UIMC1, UPF3B, USP9X, VEZF1, WAC, WDR26, WNT9A, YTHDF3, ZBTB18, ZC3H4, ZMYM2, ZMYND11, ZNF292

Column: 41467_2020_18723_MOESM5_ESM.xlsx-Supplementary_Data_3-Gene
Caption: Dataset 3
Genes (123): ADAP1, ADNP, AGO3, AHDC1, AHNAK, ANK2, ARID2, ASH1L, ASXL3, BRAF, BRPF1, CACNA2D3, CASZ1, CDK13, CHAMP1, CHD2, CHD8, CLTC, CNKSR2, CSNK2A1, CTCF, CTNNB1, CUL3, DDX23, DDX3X, DLG4, DLX3, DNM1, DSCAM, DYRK1A, EEF1A2, EIF3B, ENO3, EPHB2, FOXP2, GABRB3, GABRG2, GATAD2B, GIGYF2, GRIN2B, H1-4, H2AC6, HNRNPF, HNRNPK, HNRNPR, HNRNPU, HNRNPUL1, KANSL1, KAT6A, KAT6B, KATNAL2, KCNQ3, KIF5C, KMT2A, KMT2E, KMT5B, LEO1, MAPK3, MEF2C, MEF2D, MEIS2, MSL3, MYH9, MYT1L, NAA15, NCKAP1, NCOR1, NEXMIF, NFIA, NR2E3, NRXN1, NSD2, PACS2, PASK, PAX5, PHF12, PHF7, PHIP, POGZ, PPP2R5D, QRICH1, RANBP2, RELN, SATB2, SCN2A, SCN8A, SETBP1, SETD2, SETD5, SF3B1, SHANK2, SIN3A, SLC6A1, SMARCC2, SMARCD1, SPEN, STXBP1, TAB2, TAF1, TBR1, TCF12, TCF7L2, TNPO2, TNRC6B, TRAF7, TRIO, TRIP12, U2AF2, UBTF, UIMC1, UPF3B, USP9X, VEZF1, WAC, WDR26, WNT7B, WNT9A, YTHDF3, ZBTB18, ZC3H4, ZMYM2, ZMYND11, ZNF292

Column: 41467_2020_18723_MOESM11_ESM.xlsx-Supplementary_Data_9-Gene
Caption: Dataset 9
Genes (79): ADAP1, ADNP, AHDC1, AHNAK, ANK2, ARID2, ASH1L, ASXL3, BRAF, CASZ1, CDK13, CHAMP1, CHD2, CHD8, CLTC, CSNK2A1, CTCF, CTNNB1, CUL3, DDX3X, DLG4, DSCAM, DYRK1A, EEF1A2, EIF3B, FOXP2, GABRG2, GATAD2B, GRIN2B, HNRNPK, KANSL1, KAT6A, KCNQ3, KMT2A, KMT5B, LEO1, MEF2C, MEIS2, MSL3, MYH9, MYT1L, NAA15, NCKAP1, NEXMIF, NRXN1, NSD2, PACS2, PHF12, PHIP, POGZ, PPP2R5D, RELN, SATB2, SCN2A, SCN8A, SETBP1, SETD2, SETD5, SHANK2, SMARCC2, SMARCD1, SPEN, STXBP1, TBL1XR1, TBR1, TCF12, TCF7L2, TNRC6B, TRAF7, TRIO, TRIP12, UBTF, UIMC1, USP9X, WNT7B, ZC3H4, ZMYM2, ZMYND11, ZNF292
